Paper: PMC6742382
Gene lists read by software from the paper's tables and supplementary files (Rummagene). Names were converted to human gene symbols, whatever the organism studied; row order is not kept.

Column: pone.0222535.s005.xlsx-Sheet1-S5_Table_Primers_for_the_confirmation_of_P-FN_calls
Caption: RUNX1, and STK11 were selected. Sanger sequencing was performed after PCR amplification with primers (**S5 Table**)  Primers for the confirmation of P-FN calls.(XLSX)  Click here for additional data file
Genes (9): ABL1, ALK, AR, BRD4, ETV6, NOTCH4, PTCH1, RUNX1, STK11

Column: pone.0222535.s004.xlsx-Sheet1-Unnamed_5
Caption: short in/del variants, which are frequently found in 35 cancer cells, also were removed (**S4 Table**)  List of calls which are found frequently in targeted NGS and are considered as SNPs.(XLSX)  Click here for additional data file
Genes (8): AR, FLT4, MAP3K1, MAP3K4, NOTCH2, NOTCH4, SMO, XPO1

Column: pone.0222535.s002.xlsx-Sheet1-S2_Table_List_of_genes_analyzed_in_targeted_NGS
Caption: Cancer Panel 2 (Macrogen, Korea), which can capture the exon sequences of 170 genes (**S2 Table**)  List of genes analyzed in targeted NGS.(XLSX)  Click here for additional data file
Genes (170): ABL1, ABL2, AKT1, AKT2, AKT3, ALK, APC, AR, ARAF, ASXL1, ATM, ATR, AURKA, AURKB, AURKC, AXL, BAP1, BCL2, BRAF, BRCA1, BRCA2, BRD2, BRD3, BRD4, CBFB, CCND1, CCND2, CCND3, CCNE1, CDH1, CDK12, CDK4, CDK6, CDKN1A, CDKN1B, CDKN2A, CDKN2B, CDKN2C, CEBPA, CHEK2, CREBBP, CRKL, CSF1R, CTNNB1, DDR1, DDR2, DNMT3A, DOT1L, EGFR, EPHA3, ERBB2, ERBB3, ERBB4, ERCC2, ERG, ERRFI1, ESR1, ETV1, ETV4, ETV5, ETV6, EWSR1, EZH2, FBXW7, FGFR1, FGFR2, FGFR3, FGFR4, FLCN, FLT1, FLT3, FLT4, FOXL2, GNA11, GNAQ, GNAS, HDAC9, HGF, HRAS, IDH1, IDH2, IGF1R, IGF2, JAK1, JAK2, JAK3, KDR, KIT, KMT2A, KRAS, MAP2K1, MAP2K2, MAP2K4, MAP3K1, MAP3K4, MAPK1, MAPK3, MAPK8, MCL1, MDM2, MDM4, MED12, MEN1, MET, MITF, MLH1, MPL, MSH2, MSH6, MTOR, MYC, MYCN, MYD88, NF1, NF2, NFKBIA, NKX2-1, NOTCH1, NOTCH2, NOTCH3, NOTCH4, NPM1, NRAS, NTRK1, NTRK2, NTRK3, NUTM1, PDGFB, PDGFRA, PDGFRB, PIK3CA, PIK3CB, PIK3CD, PIK3R1, PIK3R2, POLE, PPARG, PTCH1, PTEN, RAB35, RAD50, RAF1, RARA, RB1, RET, RHEB, RICTOR, RNF43, ROS1, RSPO1, RSPO2, RUNX1, SMAD2, SMAD4, SMARCA4, SMARCB1, SMO, SRC, STK11, SYK, TET2, TMPRSS2, TOP2A, TP53, TSC1, TSC2, VHL, WT1, XPO1, ZNRF3

Column: pone.0222535.s007.xlsx-Sheet1-Unnamed_8
Caption: was performed for the remaining 25 mutations, and all were confirmed to be positive (**S7 Table**)  P-FN mutations which were confirmed from the GDSC or updated CCLE databases or by Sanger sequencing.(XLSX)  Click here for additional data file
Genes (10): ABL1, ALK, AR, BRD4, CDKN2A, ETV6, NOTCH4, PTCH1, RUNX1, STK11

Column: pone.0222535.s006.xlsx-Sheet1-Unnamed_12
Caption: the T-NGS results, a total of 625 hmAF (mutant AF ≥ 10%) mutation calls (**S6 Table**)  Mutations for 151 genes in 35 cancer cell lines.(XLSX)  Click here for additional data file
Genes (135): ABL1, ABL2, AKT2, AKT3, ALK, APC, AR, ARAF, ATM, ATR, AURKA, AURKC, AXL, BAP1, BRAF, BRCA1, BRCA2, BRD2, BRD3, BRD4, CCND1, CCND2, CCNE1, CDH1, CDK12, CDK6, CDKN1A, CDKN1B, CDKN2A, CDKN2C, CEBPA, CHD1, CHEK2, CREBBP, CRKL, CSF1R, CTNNB1, DDR1, DDR2, EGFR, EPHA3, ERBB2, ERBB3, ERBB4, ERCC2, ERG, ETV1, ETV4, ETV5, ETV6, EWSR1, FBXW7, FGFR1, FGFR2, FGFR3, FLCN, FLT1, FLT3, FLT4, FUS, GNAQ, GNAS, HGF, HRAS, IDH1, IGF1R, JAK1, JAK2, JAK3, KDR, KIT, KRAS, MAP2K1, MAP2K4, MAP3K1, MAP3K4, MAPK3, MCL1, MDM2, MDM4, MET, MLH1, MPL, MSH2, MSH3, MSH6, MTOR, MYCN, MYD88, NF1, NF2, NFKBIA, NKX2-1, NOTCH1, NOTCH2, NOTCH3, NOTCH4, NTRK1, NTRK2, NTRK3, PAX5, PDGFB, PDGFRA, PDGFRB, PIK3CA, PIK3CB, PIK3CD, PIK3R1, PIK3R2, PPARG, PTCH1, PTEN, RAD50, RARA, RB1, RET, RHEB, RICTOR, ROS1, RUNX1, SMAD2, SMAD4, SMARCA4, SMO, SRC, STK11, SYK, TET2, TMPRSS2, TOP2A, TP53, TSC1, TSC2, VHL, WT1
